Paper: PMC10844010
Gene lists read by software from the paper's tables and supplementary files (Rummagene). Names were converted to human gene symbols, whatever the organism studied; row order is not kept.

Column: ccid-17-279.nxml-Table_1-Gene
Genes (8): BLK, FLG, PLEC, PARN, GRHL2, PDX1, CARD14, RTEL1
